Paper: PMC13754600 (part 3 of 10)
Gene lists read by software from the paper's tables and supplementary files (Rummagene). Names were converted to human gene symbols, whatever the organism studied; row order is not kept.

Column: 43587_2026_1247_MOESM4_ESM.xlsx-Markers_per_vascbed_all_tissues-Unnamed_89
Genes (1402): CLASP2 BOC ZFPM2 SPATA6 TASOR INTS6 NIN ZFHX3 HLA-DRB1 CHRM3 RFTN1 AEBP2 MAP4 BCAR3 BMPR2 PLEKHG3 CYTH1 LTBP1 SUPT3H BACH1 LYN USP12 WARS1 SH3RF3 CEMIP2 NR5A2 HNRNPH1 SPTAN1 TRPC1 ENOSF1 MVB12B SIPA1L2 PRKCE SHROOM2 S100A4 SUMF1 DIAPH2 PLCB4 MID1 ADAM17 SAMD4A PRDM2 MAN2A1 UBE2H ZNF91 DPYD COL4A1 PDE2A TIE1 STK24 MFHAS1 CATSPERB ROCK2 LARGE1 EGFL7 HEG1 CD93 SMAD3 GAS7 ZBTB38 GPATCH2 CAVIN2 MGMT TM4SF1 SHANK3 TMBIM6 XPO1 SPECC1 PRKAR2A CTTNBP2NL COL8A1 RNF13 TBC1D4 ARAP3 CDH5 TRA2A STAU1 CD9 PKP4 SCMH1 CDR2 KMT2E FAM120B MRTFB PARVA SOX5 CLIC4 PKHD1L1 L3MBTL4 SETBP1 NUP214 CHD7 TRAK1 ZNF652 CD46 ITGA11 ZFYVE28 FMNL3 WLS VPS13B CCND3 SYNE2 DENND2A LIFR XKR6 KLHL5 GIMAP8 RGS12 USP13 CCSER1 NT5C2 ZFP36L2 RB1 PALMD GCNT2 SERINC5 PPP2R5A SRSF4 AKAP12 CRPPA ADAMTSL1 TAMALIN TMTC1 IGFBP5 TGFBR3 KLF9 GRAMD2B AHCTF1 IL4R ADIPOR2 GHR PPM1F MYO5A DDX60L ZHX2 ZHX3 ST3GAL1 RBMS2 RIPOR2 RAP1B FUBP1 PRKCH IPO11 ZNF423 PKN3 EEF2K TNPO1 TRIM24 SCARB2 RALGAPA1 MSI2 ARL15 ATXN7L1 MYL12A STX12 HDGFL3 NKTR SEPTIN9 RSRP1 FOXP1 SF3B1 STT3B C9orf85 LRRC1 PLCB1 ITSN2 TSHZ2 DMTF1 ATG7 ZNF521 PKM CLEC1A SAMD12 ANKRD33B PDE10A CCDC178 PTPN14 PECAM1 IGF1 RBFOX2 CALD1 PPFIBP1 LONRF1 PPP1R21 THSD4 PIAS1 PALD1 ZBTB7C MARCHF3 KLF12 KIAA1671 ABCG1 GFOD1 ACTN4 CTDSPL TNFRSF1B DLG2 SOX6 FBLIM1 JCAD CCDC3 OSBPL5 ENG AKR1B10 TTC28 TRIOBP PRKRIP1 OSBPL1A ZNF385D DOCK6 AMBRA1 HERC2 VIM ST6GAL1 LATS2 NEK2 MTREX SEMA3D MTSS1 AGTPBP1 RPH3AL SPTBN1 RASA2 CACHD1 AHCYL2 CCSER2 RAP1GDS1 CCDC50 GSE1 EEA1 SRGN PLCG2 DEPTOR SLC25A37 ITGAV ARHGAP5 SHLD2 BICD1 ADAMTS9 PIK3C2B ODF2L FGD4 CSGALNACT1 DAPK1 PTTG1IP UBE2K ZFAND5 UHRF2 LRRFIP1 FOXP2 MICAL3 AUTS2 PDGFB UMOD ZRANB2 DISC1 RNF144B RESF1 PEBP1 S100A11 PIK3CB DNASE1L3 FOXO3 LIMS2 NR4A1 RBM5 NPAS3 MYOF SYNE3 BPTF CPEB4 NFATC1 GAB2 TMEM255B CARD8 TPM4 FYN SESN3 EVA1C SMG6 RANBP17 CBR4 GIPC2 SLC38A1 RNF180 ATP13A3 GULP1 FAM107B NIBAN1 ZDHHC20 ANXA3 SLC2A3 KIAA1549 DOCK11 ZNF280D PHLDB2 PCGF5 CCN2 AP2A2 PTPRM VOPP1 CCDC200 MECP2 RALA EHD4 SOX13 MGP SNED1 SIK2 LEPR SGK1 FBXL17 TRAPPC10 ECT2 DPH6 EPHB4 PDZD2 TMEM245 SLK SCAPER LRP6 CABLES1 BABAM2 HSPB1 PSME4 MGAT4A SLC9A9 SYNPO CD81 EXOC6B CEP85L TTC3 FAM241A PDGFD DENND3 RABGAP1 TXNRD1 PTPRG SMAD1 SON PITPNC1 ARHGAP21 JAG2 MECOM PLSCR4 MCF2L PARVB CYYR1 CSRNP1 SPP1 LAMA4 SKAP2 PLPP1 WDR70 BCAR1 LTBP4 RUNX1T1 EPHA4 RAPGEF2 ABLIM1 EXT1 TJP1 ANGPT2 MPPED2 NUAK1 MYH9 RAPGEF4 HIP1 MSRB3 RELN ERBB4 DAB2IP CELSR1 DLGAP2 RPRD1A ARID5B ARHGAP35 ZDHHC21 KCNMB4 AGPAT4 FNDC3B NUP153 SCN9A RNF19A PLEKHA5 ADAM15 PDE4B FZD4 DSTN TM4SF18 ARPC2 RALGAPA2 PRKCA EPHB1 CCDC91 RBM25 PBX1 NFATC3 CADPS2 PLCL2 PACSIN2 MCTP1 MAP2 RERE LRMDA SMARCA2 MAGI3 FMNL2 PRKAR1B TOP1 UTY DIS3L2 TFPI TMOD2 SSBP2 TNKS INPP4B MRC1 MTX2 FOXN2 PLPP3 EEPD1 FARS2 OPHN1 DYSF PLLP TNRC6B PPP3CB SULF1 GALNT10 VPS13A LAMA5 LMO2 PFKFB3 SYN3 PRKG1 HNRNPU AKAP13 NHSL1 RNF149 CD74 DENND1B SNCAIP BCR PTPRK EPAS1 ULK4 TULP4 GNG2 SRGAP2 HLA-B RAPGEF1 NPIPB5 KAZN VCL MERTK FLT1 SPRED1 STARD13 DDAH1 EML4 JMJD1C MPDZ TNFRSF1A CARMIL1 SPC25 TMEM123 EXOC3L2 ABL1 EPG5 ARGLU1 MEF2A PPP1R13B ROBO4 MDFIC PPARG MIS18BP1 ARRDC2 CALM1 DLGAP4 FGF2 UBC DIP2C KLF7 DST ECPAS PPP3CA CDK17 HIF1A CTNNA1 PPP4R3B UBE2E2 ZNF254 USP31 NRP2 BAIAP2L1 KCTD16 CACNA1C CACNA2D1 ACTR3 FEZ2 CDK14 HYAL1 CEACAM1 EVI5 FOXO1 ANKRD44 ADGRL2 ATP1A1 CRADD PLXNA2 FNDC3A MYH10 RRBP1 TSPAN9 SEMA3G REV3L BTNL9 CRYAB ACTB SV2B SRGAP3 SRGAP2B FKBP5 HSD17B12 PDE8A FNBP1 MGAT5 STOM ATP11A AHI1 RECK GNG12 SH3BP2 AQP1 DYNC1H1 PLSCR1 CYTH3 DDX17 DYRK1A DNAJC1 RBPMS RREB1 IL7 MTHFD1L PREX2 NDRG1 ANKRD36C JAZF1 NTN4 CNKSR3 MEF2C ARHGAP18 HSPG2 NAIP SMOC1 CRIM1 GPRC5B BTG1 MARK3 GALNT18 SYNJ2 CCNL2 SPEN WDFY3 FRMD4B RGL1 DHRS3 SH3KBP1 COMMD10 CD36 NUP160 MAN1A1 SPATA6L CREB5 CELF2 ELK3 HNRNPR SWAP70 CHIC2 TCF4 MAML2 GJA5 INSR DIPK2B NUDT4 RUFY2 NECTIN3 OSBPL10 MGLL FBN1 COL4A2 FRMD3 PPP3CC PRKAG2 TSC22D2 TASOR2 NCOA7 KIAA1217 DEPP1 APBB2 LMBR1 SDCCAG8 GRK5 BRI3 FRY ABLIM3 TDRD3 LIMK2 LRCH1 SNX13 WWC2 VWF S100A6 TIMP3 ITGA8 NUCB2 MMRN2 LMCD1 MYO15B CAMK2D SHE PPM1D EMP1 PHF3 CLIP2 CEP350 CPQ HSP90AA1 PARD3B NEDD9 FCHO2 CALCRL RASGRP3 EPB41L2 ITFG1 ITPRIP CHD2 CD34 KCNIP4 SUSD6 EGFR KIAA1549L ACTN1 PLEC ARID1B LMO7 OSBP2 S1PR1 OLA1 NR2F1 SLC22A23 KCTD12 DGKE ZNF532 LRRC37A3 GNB1 RYR3 ABCC4 ABHD17B ASAP1 IGF1R SCIN UBE2E1 OAF TM6SF1 PDCD6IP AFDN NAV2 ENTPD1 TINAGL1 MYO6 THRB FGGY SASH1 TMEM87B RORA CPAMD8 TCF12 ITGA1 KLF6 GAB1 ATP2B4 KCTD3 FRMD6 SNTG2 FUT8 ELN ZBTB16 TCF7L1 ATP10D PTEN EPB41L1 EMCN SPARCL1 MRPS6 MALT1 GAS6 MARK4 GALNT11 MYO10 CACUL1 KIF16B RANBP3L YLPM1 TMCC1 KLHL14 EBF1 SMAD9 TMTC2 BCL7C ATP1B3 HIVEP2 YES1 GNAQ EHBP1 RCSD1 TMEM65 MTMR10 EXOC4 CDC42BPA ADAM19 NOSTRIN ACBD6 AKT3 ITPRID2 ITGA9 RGCC CMTM8 AAK1 ADAR LDLRAD4 EPN2 EFCC1 RFC1 ANKRD11 BAZ1B SLC20A2 TPCN1 ACACB PPP1CB PLD1 LGR4 STRN3 MPP7 STIM1 CHST11 ITPR3 CNDP2 LNX1 CA8 DAAM1 MMRN1 ITPK1 SNX25 SHROOM4 RAPGEF5 HIBCH UNC13B DOCK9 PREX1 NID1 UNC5B ATP9B STK10 CD58 SRGAP1 EXOC2 CBFA2T2 AQP2 MED13L ESR2 RGS3 FAM135A DHRSX MAP3K1 SYNE1 CRYBG3 RDX EDIL3 PTPRJ BST2 VEZT IKBKB LARP1 TPST2 ITSN1 FRMD4A EPB41L3 SLC14A1 MEIS2 BTBD9 NPTN NPEPPS OTUD7B EXOC6 ATXN1 ELAPOR2 FN1 STAT5B NLK MAGI1 TSC22D1 BMP2K CEP112 PRKAA2 SLC12A1 CLASP1 RNF24 EFNA5 RAPGEF3 BACE2 APLP2 AGAP1 RAB11FIP3 IL33 ATP8B1 VMP1 FLNB IQCK ICA1 ADAMTS1 SRP14 TLL1 SLC23A2 GPM6A LUC7L3 RBMS1 SLC38A2 YBX3 CWC27 TBL1X CLEC14A ZNF407 SNRNP70 FOXJ3 SORBS1 COLEC12 SPAG9 JADE1 NCALD KANK3 GSN TNS1 MYO1E DNM3 ATP1B1 KIF13A AOAH WNT5B WDFY2 SLCO3A1 ZNF704 BCAS3 PODXL RNASE1 ENPP2 BACH2 NBEA TLK1 MAP4K5 MLXIP RNF115 REEP3 USP6NL FOSL2 CRIP2 SPRED2 AFF1 NOS1 KAT2B TXNIP SPRY1 PDE1A RPGR PRR5L TACC1 PRMT2 ARHGAP26 ZBTB20 PHLDB1 PLS3 RYBP SNTB2 FAM174B CDK6 DUSP11 IRAK3 PARD6G ADD1 ZC3H12C MAPK8 KIFC3 MAP1B CALCOCO2 ANK3 SERPINE2 PLXDC2 CNOT2 LDLRAD3 FBXL7 ANO10 AKR1B1 PDCD4 ITGA6 CCDC85A DACH1 KALRN FGL2 LPIN2 ASAP2 ST8SIA6 CAMTA1 TOX2 ZDHHC17 NR6A1 ITGA5 NBEAL1 CPEB2 HECTD4 NRP1 IQGAP1 PRKD1 ROBO1 MPRIP C1orf21 PDLIM5 SGIP1 ANKDD1A GLS DGKH IRAK2 TANC2 GAPDH MAF AHDC1 CHSY3 EPB41L4A RUFY3 WNK1 HIPK2 FNIP2 TLE1 PLEKHA7 TMSB10 SH3BP5 MICAL2 DOCK1 MACF1 JAG1 AVL9 MAP3K11 RARS2 SORBS2 GSTP1 OSBPL3 MCL1 THSD7A ESM1 PTK2 ATP2A3 STK38L CLDN5 SGMS1 YAP1 PXN NPNT HECW2 LYST PDIA5 NAMPT PHKB MARCKS CERS6 CD99 ITPR1 UTRN TMEM204 GNA14 EIF1 DPYSL2 ARHGEF12 SENP7 TCIM MAST4 ZEB2 TEAD1 HERPUD1 RHOJ CHST15 IL6ST PLVAP CMSS1 TMCC3 SULF2 PCCA PRKX CNOT4 FOXK1 PIEZO1 PCSK6 OSMR UACA FBXO11 MYL12B NFAT5 TMEM117 FARP1 ART4 RNF152 CNST HLA-E PCNX1 CDC42SE2 GRAPL TSPAN5 SH3BGRL2 ID3 PELI2 CAMK1D KCNIP1 USP53 CPNE8 AMOTL1 FAR2 ETS1 ANXA2 RIMKLB BMERB1 COG5 NOD1 NRG3 ATP8A1 DOK6 TC2N MID2 MAP4K3 STK32B CERT1 MON2 CRBN SUN1 ASRGL1 DSCAML1 PIP4K2A ANKAR DENND4A ABR RAB11A HELZ RASGRF2 APOO PDZRN3 PRDM16 GLIS3 LDB2 NEDD4 ARFIP1 ARHGEF2 TSPAN18 ADD3 ELOVL7 ERC1 RHOB GPC5 TGM2 MAML3 PTPN12 H3-3B MYO1D FAM171A1 TEK CDYL FBLN5 FCHSD2 PPP2R2A ANO2 ITM2B PALLD SSH2 DGLUCY KLHL2 PCMTD1 MAP4K4 CARHSP1 LAMC1 SERF2 KLF2 GBE1 GRB10 MACROD2 TLN2 PKHD1 SEMA6A SLIT3 ARHGEF28 CEP170 SVIL TPD52L1 TRIO TRIM44 ELOVL5 SIPA1L3 SSH1 SMCHD1 CAPZA2 GALNT1 ADK EMP2 GJA1 WWTR1 UBE2G1 BICRAL PIEZO2 TSC22D3 HLA-DRA ELMO1 SEC14L1 TAOK3 RPTOR CMIP NEURL1B SPAAR MYO5C CGNL1 MBNL1 PDE4D CREB1 MINDY2 OSBPL9 TBC1D15 FAF1 ZSWIM6 TSPAN14 PPP2R5C PLAT UVRAG MYO1B ABCB1 PTPRE ATXN3 FANCC SFPQ CCNI LIMA1 TNRC6C NPAS2 ADGRF5 GMDS ANKS1A FGD5 AIF1L MBNL2 PITPNM2 NOTCH4 PLCL1 ARL17B PPP1R2 ADGRB3 WNT2B ST7 ABI3BP BDP1 B4GALT5 PDK4 FGFR1 SBF2 SETX HDAC4 DDIT4 GALNT15 CCDC88A ARHGAP6 HLA-A ARHGEF3 PLCE1 SLCO2A1 FBLN2 PRCP B2M MTUS1 ZBTB46 AFAP1L2 GALK2 NAALADL2 HMBOX1 RAI14 SEMA3A PMP22 ST3GAL6 EPS8 ESAM RNF144A CDC14A LRP5 CDK19 LIMCH1 TBC1D8 ARHGAP10 JAM2 PCED1B HIF3A CPSF6 ZDHHC14 LONP2 MCC EIF3A TAGLN2 HTT ALCAM LYPD6B UBAP2 ARHGAP17 PKIG KIF13B IFI44 TRIM56 CCDC88C PRELID2 SDCBP SNAP23 SPPL3 AQP11 LAMA3 DENND11 TSPAN2 LINGO1 IFNGR1 KLF3 SLCO4A1 PHACTR1 CHSY1 TNS3 CHM TMOD1 ID1 NCKAP1 SFMBT2 KDR SNRK SH3RF2 MAGI2 EFNB2 MOSMO HLA-C RAB14 TMEM233 CDH13 NFIA AGPAT3 XAF1 TNXB WDFY1 STON2 SLC25A13 TMEM184B RASAL2 FLT4 ITPR2 CTNNB1 HPCAL1 MAPK14 PCSK5 RAPH1 PPP1R16B STOX2 RCAN2 SLCO2B1 TGFBR2 PELI1 DHFR CAVIN1 CDIN1 EML1 KLHL3 SMAD2 MYL6 PGM5 POLK ZCCHC14 NR2F2 HIVEP3 CD109 CAV1 TPTEP2-CSNK1E DOCK5 ARHGAP31 PDXDC1 CYSTM1 ITIH5 PHC2 NRIP1 ERICH1 TRAPPC9 SH3PXD2B SNX29 CTNND1 COL3A1 ETS2 ZNF462 NAV3 SH3D19 PCNX4 IFT25 GAK DNMBP CDC14B WWP1 DOCK8 VPS53 LHFPL6 KIAA0825 PCBP2 ZNF721 CNN3 AFAP1L1 IGFBP7 SLC4A7 SCFD2 HYAL2 PHYKPL XPR1 CAMSAP2 KCNN3 NCOA3 KIF26B MLLT3 PDE3A ESRRG PRKAR1A FNBP1L ADAM9 IQCJ-SCHIP1 PKD2 PRSS23 ITPKB ARRB1 PROX1 PPP1R9A PHACTR2 SSBP3 MMP28 SPARC PAPOLA NFIB INPP5D ACTG1 RABGAP1L PTMA FLI1 TBCD COBLL1 PEAK1 CCL21 C2CD2 ADAMTS6 MRTFA SRSF11 FLRT2 TIMP2 PARD3 RAMP3 STX7 STXBP5 EPS15 CNOT6L RARB IGFBP4 LIMS1 ANKH TLK2 FUS SH3RF1 CLK1 SMYD3 SH3GL1 JAK1 GPX3 MTMR2 VAV3 CTPS2 SMAD6 NXN DUSP1 GFOD2 NRXN3 AOPEP FBXW11 ARHGEF7 TBC1D1 BBS9 LENG8 MYO9B PDE7B TBX1 RAB11FIP1 REEP1 FOXN3 ABCC1 ANKRD28 TCAF2 VEGFC

Column: 43587_2026_1247_MOESM4_ESM.xlsx-Markers_per_vascbed_all_tissues-Unnamed_97
Genes (1639): GNG5 SSBP1 CST3 ARHGAP29 NPAS3 ITPR2 EIF3D VDAC2 NDUFB4 FKBP4 RORA RBP1 TACC1 PALD1 SPRY1 GPATCH2L TCF7L1 SUMO1 EIF2S2 ASXL1 MAP4 CUTA PA2G4 JUN STK24 RAPGEF1 SRSF4 TPI1 SPRED2 GOLGB1 HSP90AB1 MRC1 FBN1 DNAJC1 EVI5 HIF1A HLA-B MON2 LAMC1 SPCS2 DAAM1 YME1L1 BNIP3L PSME4 NDUFC2 ARGLU1 ANAPC16 CRHBP EID1 ABI3BP SMURF2 TBC1D8 TMOD1 FCGR2B AKAP19 EHBP1 SERPINB6 ANO2 BHLHE40 ERG GPM6A NDUFA2 FAM107A DENND5A DLC1 PLSCR1 VEGFC TRIM56 CEBPD TBC1D22A IFI16 FNBP4 STK31 ATP11B DOCK9 KDM6A AQP12A CARD8 KRAS GUK1 VAMP2 MAP4K3 CADPS2 SAMD4A AGPAT4 CELF1 PDPN FARP2 YES1 CSGALNACT1 NACA REV3L ZNF407 SMTN RNF115 SET CALU SERPINE2 RSPO3 SMG6 NAP1L1 BAZ1A GAS6 LIMA1 SNU13 RLF FHIT PDIA6 MORF4L2 NEBL ENO1 DNMBP WDR70 NUCLEOLIN PRSS23 LAPTM4A CALR FXYD5 NCOR2 ST3GAL4 SORBS2 HERC4 RIN2 KIAA0232 ADGRG6 NAMPT HYAL1 CDC42BPB XPR1 SRSF2 ACER3 TRIO HMGB1 KLF9 ASH1L GRN GRK5 DIP2B CD58 PHKB OGT CRY1 PSMB1 BCAP29 AFF4 OSBPL10 SNRK ATP6V1G1 RPH3AL TCF4 ITPRIP CLEC14A LYST LDLRAD4 RAB20 YBX1 OSBPL9 PDE10A UGCG UBC EIF3K ZDHHC14 ABCG1 STAB1 NCOA1 UBA52 CD46 CXCL2 EMP3 TBX1 MTHFD1L LMCD1 LAMTOR5 NLK CSPP1 ST3GAL1 FNIP1 RBMS1 RNF38 ADM PLS3 ECE1 HSBP1 CD63 OSBP2 SEMA6A NTN4 IL7 COL4A1 FMNL2 DUSP1 SMARCA2 CAV2 RBM47 GIGYF2 PCCA PSMA7 FLI1 BST2 RDX FERMT2 AQP1 PAM IL6ST CYB5R3 LDHA IFITM2 SEC24B ALDOA ZNF462 NID1 SLC23A2 PRDX6 MTSS1 TANC1 RTF1 TANK EEF1D CDC42SE2 SH3D19 MBD5 HLA-A FBXW7 ZNHIT1 KCNN3 NFIA CSNK1D PTTG1IP LEPROT BMPER ZFPM2 PLAUR HIBCH GTF2I ARL4A PTPRB BSG ADGRL2 CTTNBP2 USP13 EVI2B LIMK2 SHOC2 NOSTRIN SFMBT2 HNRNPK TSC22D1 CEP170 NPDC1 QKI ENY2 CHRM3 LIMS1 ANKRD28 NEDD9 DKK2 AFF1 MYC CLU ETS2 APOLD1 ZNF451 SYF2 CSTB RHOA ERP29 FOSB RAC1 NDRG1 BRI3 ARF1 FNDC3A PDXDC1 STARD13 HPCAL1 UXT EPHX1 L3MBTL4 MSI2 EXOC6B RAPGEF4 ECT2 NDNF APOE AP2A2 EEF2 ELOVL5 LARP4B SNX29 MEF2A ARID1B CHSY1 FBXW11 WLS HNRNPF PDLIM3 ANKRD12 EIF4B ZFHX3 LITAF SCFD1 MMRN2 MZT2B TFF3 PARVB FOXN3 GLS CUL1 HECW2 FZD4 PLLP ARID5B EIF3A SBDS FKBP1A MCC IL13RA1 NT5C2 CAMSAP2 SIK3 RARB WIPF2 TNPO1 CCDC50 IGFBP3 DYM C1orf21 PHF20 HK1 MPP7 CAV1 IGFBP7 UBE2E1 RAB13 TSPAN2 RB1 LMBR1 MPDZ NCOA7 UBR5 MRO TM4SF1 GJA1 PPP3CA TAOK1 PTPN14 RFX3 NUP98 MCAM SEC11A FRYL CHIC2 CNST BACH1 NRG3 TSPAN12 ADAM10 PIK3R3 CA13 SOD1 TNRC6B RBPMS TCF7L2 DGKH HDAC8 KCTD20 PIK3C2B NPEPPS PSD3 AGO3 NDUFB9 PFDN5 IFRD1 HERC1 BBS9 LPAR6 GPHN TBC1D5 STOX2 DOCK5 VPS13D DIP2C N4BP2L2 ANKRD17 PTGES3 PDCD4 CCNY ADD3 ADI1 CTNNA1 FUT8 TRA2A ARID4B CD55 RERE FNIP2 EMP2 RNF4 DSTN LHFPL2 KANSL1 PFDN2 RAPGEF5 PKP4 COX7A1 ANP32B DLG2 PDK4 ANKRD44 ANXA2 NUCB1 ADAMTS5 VPS13B SLC9A9 PDE2A CTTNBP2NL MAP3K13 CHD9 GIMAP7 DNASE1L3 FCHSD2 COPA COMMD6 GNG12 COL8A1 PXN MECP2 DOCK1 TMEM219 TLR4 TCEAL4 FOS SLC25A5 LRRFIP2 CFH CRIP2 RFTN1 KHDRBS1 CLIC4 EGFL7 SPRY4 NUDT4 RNASE1 GOLPH3 CD34 EIF4A2 ABR EPAS1 UBB SENP7 TRIOBP ENG ARHGAP21 PDZD2 GIMAP4 LXN ID1 ANO6 IL4R ARHGEF3 FGL2 RAPGEF2 LUZP1 PITPNC1 TOX2 GNB1 RNF111 SQSTM1 ESAM ENSA TMEM245 HIP1 SPARC GJA5 IGFBP4 ZFP36L2 ACTR3 CLTA CLDN5 CABLES1 RHOC ATF3 WWOX BMPR2 PLCB1 IPO7 CCDC85B SORBS1 WDR37 NUFIP2 VGLL4 ABI1 PRKCH SVIL RBMS2 IRAK3 NPR1 MSRA PARP4 GALNT11 FKBP5 FBXO11 ARHGAP26 YBX3 SETBP1 VWF CFL1 BTAF1 SHROOM4 TOP1 PTPN11 PHIP RAP1B ALCAM CNOT2 GNAS PRCP GAS7 MYO6 MEF2C ALDH1A1 ATP1A1 EDNRB COX4I1 TJP1 SNX6 INTS6 CLEC4G SPPL3 LDHB APP FARS2 ARFGEF2 UBAP1 UBR4 PLD1 BTG1 PLPP3 NDUFB7 SSR2 TAGLN2 ACACB PNPLA8 STOM ODF2L HEG1 SKAP2 GNA13 MCTP1 SBNO2 CDC27 ATP2B4 SIK2 ALDH2 WAC JUNB BTBD7 TSPAN13 TMEM165 MYRIP RELL1 PDLIM5 LIFR DEK TTC17 NAV1 PDS5A ATP1B3 VAMP8 MTDH ZBTB20 CBLB SP100 VAPA ITGA6 PXDC1 PLPP1 SNRPG ZFAND3 EXT1 KALRN PLAC9 NDUFC1 PCDH17 FAM107B DAD1 PPP2CB EIF5B EHMT1 MKLN1 PAPSS2 GBE1 GDI2 AGO2 GNAQ LEPR UBE2R2 ULK4 PREX2 PRDX1 NFIB PLIN2 CDC42EP3 FGFR1 EIF3G ELL2 TBL1XR1 MCL1 TMCC3 AGFG1 CD36 CLEC4M MYL12A TJP2 NOP58 ABLIM1 LTBP4 FRMD4B ARHGEF7 VIM UQCR10 TGM2 TNKS CTSB BCR ITCH WDR83OS UBL5 DUSP6 AKAP13 TBC1D1 ZFC3H1 CALD1 TBC1D4 CLASP2 TIMP3 MGST2 RAB11A COX7C PALMD MARCKS BZW1 NUPR1 ITGA5 ARPC1B SRPX2 VPS13C UQCR11 DNAJC11 UTRN ESYT2 ARL6IP4 GPATCH2 ITGA9 CARHSP1 TUBA1B EHD4 PARD3 SULF1 CDH11 ALPL UBR1 NFKB1 CNKSR3 RSL24D1 B2M ITGA1 NFE2L2 PAK2 SOCS2 EPB41L2 KMT2E RREB1 NUP153 SPIDR FLNB WWC2 CHCHD2 PLXND1 CHST15 ZSWIM6 DUSP16 ASCC3 SNRPD2 MGST3 PUM1 IL33 ATP13A3 CUL3 RAB10 TMSB10 PIP4K2A MAML3 TSPAN9 CALCRL UBXN11 NEDD8 ZCCHC7 PTPRG ARID5A PRKD3 DST AKAP12 PEAK1 RNF149 PRKX JUND RABGAP1L RAB7A SRGN PPARG MLXIP RGL1 GJD3 RBFOX2 ID3 B4GALT1 ELF2 PPFIBP1 PPIB KLF6 PLCE1 CLEC2B ANKHD1 UBE2E2 AKT3 HIPK2 SNTB2 SDCBP TMCC1 CDK13 SERPINB1 POLR2L SLC25A31 CD151 VPS13A LPP UBE2H TNS1 UBE2K TOMM20 IFNGR1 HMGN3 CDC42BPA LAMTOR4 NBEAL1 CYFIP1 HES1 NOTCH4 TXNIP SPRED1 FBXL17 SWAP70 CNBP MCU PABPC1 ST6GAL1 SNCG CD81 RSRP1 NDUFS6 HYAL2 ACKR3 PFKFB3 PICALM SYNJ2 ANKH DNAJC5 SIPA1L1 DOCK6 ADIRF MYADM NFATC1 SMAD1 EGLN1 MET NKTR DLG1 LDLRAD3 HSPB1 ATP8B1 FAS DENND4C RYBP ERGIC1 S100A11 MAF1 LYN PLCG2 SRPK2 CD96 SEC61G CEP85L MYOF PRMT2 ERICH1 GBP4 CTSL TTC28 SHB SH3GLB1 UBE2D3 ITM2B FER ARRDC3 CPE CMIP TOMM7 EIF3J PTPRM SLC27A3 PAFAH1B1 MBNL1 LUC7L2 PLEKHG1 TNFRSF10D ZMYM2 MRPS21 ADAM9 ME2 EEA1 AQP11 GSN FCHO2 FOXO1 ABLIM3 ZNF521 COMMD10 LIMS2 NDUFA11 RBM39 PTPRA SOX5 SPTBN1 IFT43 MMRN1 SUMO2 RALGAPA1 COX8A LTC4S IFNAR2 SETD7 HUWE1 SMCHD1 GMDS APRT CALCOCO2 THBD PPP1CB BPTF TGFBR2 SERINC1 PARP14 XRCC5 PLCXD3 PHLDB1 SYAP1 COL4A2 MYO1D ASAP1 TSC22D2 DUSP5 CIRBP NPAS2 SH3BGRL3 PPP1R12B SGMS1 CTNND1 YWHAB CHCHD3 AAK1 SUB1 MGAT5 PODXL CAPZA1 TIE1 METAP2 CCNL1 EDA FAT4 ICAM1 REEP3 TF SNX9 HELZ SLC39A14 PTMA SEC14L1 STAT3 DNAJB6 HMGN2 SND1 NDUFB11 FYN ZEB1 TRMT112 PTPRJ QTMAN HIVEP2 NRP2 LATS2 TNFSF10 UBE3C EML4 RASAL2 CCNH CLASP1 USP32 TUBB1 EMP1 CNTNAP3B TEAD1 HSPA8 NCKAP1 ORM2 RASA1 AP2B1 MAGI2 UQCRQ PLSCR4 ATE1 UBE2W TMEM59 HNRNPM MAF USP34 TNRC6A SCMH1 PSMB11 MYO10 AP2M1 TBC1D9 UPP1 NRIP1 IFT25 DNM3 PPP1R2 RHEB S100A10 PLXNA2 COX7A2 MAP4K5 DENND4A HLA-DRA RUFY3 DYNC1I2 ADGRF5 ZBTB46 MRPL33 SLC44A2 RFX2 WDPCP CCL14 ANXA5 ADAM15 SHC1 LIMCH1 MS4A6A LRP1 RAB6A NUDC BRAF ADGRL4 RAB8B ITSN2 KLF4 ZFP36 LAMA4 ITGB3 DHX36 ZNF638 MACF1 RAMP2 KLF2 TMEM258 BMP6 PPP2R5A PACS1 NOP10 RWDD1 GLUL PLCB4 STON2 IMMP2L DPYD KIAA1217 TNFRSF10B G3BP1 VEZT SLC38A2 MICAL2 MTUS1 PCBP2 ARHGAP17 HDAC9 UVRAG ST13 XRN1 FCN2 PHLDB2 ADAMTS13 MYH9 SRPX PPP6R3 ACSL4 LRRC8C JAM2 INSR SSR4 MAGI1 MAN2A1 SRGAP1 GADD45B SKIL PIK3C2A GFOD1 TMEM50A PKHD1L1 LDB2 CTNNAL1 SEC61B JAG1 IVNS1ABP SPIRE1 DENND1A KLF12 PTTG1IP2 EVA1C MYCBP2 CDKAL1 HNRNPA0 SERP1 PTBP2 SDCCAG8 ITM2A RAN ETF1 KLRD1 LRRFIP1 OAZ2 SSBP2 COLEC12 CALM1 GSTO1 GNA14 KIF13B ARIH1 HIVEP3 CHST11 AP1S2 TIMP1 SERPING1 LDLR PMP22 ZCCHC13 COBLL1 GPX3 CCNI EPHA4 BTNL9 ZNF644 MAN1A1 GLS2 USP9X TRIP12 DYNLL1 EDN1 SSH1 HDAC4 GSPT1 DGKG RAP1A CLIP1 PACSIN2 DAPK1 SMARCC1 RAB27A SLC4A4 CD74 OSMR FBLN5 PGK1 NHSL1 SPTAN1 EFNB2 PTGS1 NDUFA12 MSN PCSK5 PEBP1 TIMP2 MEIS2 GNG11 SLC44A1 FAF1 RRBP1 ARHGAP31 PPDPF ITGB4 CALM2 DKK3 IL1R1 STRN3 GAPDH CHSY3 HNRNPA1 CNOT6L ABL2 PHACTR1 MAP2 VPS28 UQCRB DNAJA1 KLF7 TLN1 CSDE1 PROX1 SLC20A1 SPTLC2 SLC38A1 DDX21 FN1 ELK3 RBPMS2 CHD2 TXN2 DYSF SIVA1 NDUFA1 RALY MT1X PHF14 PRKCE ATRNL1 TRA2B RUNX1T1 IGF1R FOXJ3 COMMD1 DDX10 PPP1R16B GATAD2A SSH2 CREM THOC2 TFPI TM4SF18 ABCC1 GSK3B ETV6 RABAC1 PHC2 CLEC1A ST6GALNAC3 RBMS3 COTL1 LGMN ABL1 ADAMTS12 MTPN CYYR1 PDE8A PDGFD CTSD SH3RF3 MAP3K1 OAZ1 ADAMTS6 PRKCA ADD1 ASRGL1 RALGAPA2 NRP1 YWHAH TNFAIP3 FBLN2 SCAPER TANC2 NR4A1 ARLN COX7B MAP4K4 PFN1 ATXN3 TSPO FGD4 PCED1B THSD7A DDX17 ARL6IP1 BTRC TXN TRAPPC9 ABCC11 MSRB3 B4GALT5 UBXN1 TAGLN CDH5 VAV3 NFATC2 CYP2E1 FBXL7 PAN3 RNASE12 SHANK3 PRICKLE2 ETS1 SLC44A5 KPNA4 RABGAP1 STAU2 APLP2 SBF2 SPARCL1 ADIPOR2 DYRK1A RNASE11 LRP6 ATF4 TNFRSF1A COX6C SCFD2 NXPE3 ABCC4 PLXDC2 UBR3 ENPP2 ACP5 HMBOX1 XRN2 ERC1 SERF2 KANK3 SAP18 RELN CFB C1QTNF1 MATN2 NPTN BMX RBM3 AHCTF1 STK3 GOLGA4 NAV3 CRIM1 RBM25 UHRF2 GLG1 APBB2 NFAT5 ELMO1 POMP USP12 ENTPD1 CREB5 COX17 ATF6 ERH FARP1 ROCK2 PSMB7 ZBTB16 STX12 PDLIM1 NAA38 PTPRE CYSTM1 DISC1 ADK FLT4 SH2D3C DYNLRB1 NDUFS5 SRP9 AHNAK FILIP1L CFLAR ADAMTS9 TBC1D15 OST4 TINAGL1 SLMAP PTMS XAF1 NR2F2 PDE4D MGP MYL6 UQCRH PDE7B KCTD12 SMG1 ANAPC11 ATP2A2 INPP1 SELP DPYSL3 NPL PHACTR2 KDM6B SH3PXD2A PPP1R12A HIPK3 C12orf57 SETX C11orf58 RBX1 NUMB NDUFB8 HSPE1 TIAM1 SLC4A7 COX6A1 TUBB4B EIF1 PELI2 VTI1A AUTS2 PUM2 UBR2 PPM1D AHNAK2 ERRFI1 SUSD6 ATP6V0E1 HINT1 PARK7 PTGDS GCNT2 JAK1 GLIS3 BTF3 GABARAPL2 SENP6 SASH1 DHX15 PTPN1 CAPZB ICAM2 PHACTR4 TUBB6 PLAC8 ANGPT2 RNF145 STAB2 PCBP1 HNRNPC EDF1 CHD7 SRGAP2 ADAMTS4 ZEB2 NR5A2 RHOB EMCN COX6B1 WDFY3 PRDX5 SH3BP5 ACSM3 PPP1R15A ADAMTS1 PLVAP EXOC6 SOCS3 ZNF160 CAMTA1 IGF2BP2 NACA2 NFKBIA BCAS3 CDK17 PTPRK GPATCH8 EIF3H HSPG2 MORF4L1 USP15 KMT2C TCF12 CCSER1 NR2F1 FDPS BIRC6 ACTN1 NCOA3 LRBA NAV2 NXN SNED1 FLT1 NF1 SNX8 YWHAE RAMP3 TMEM51 CTBP2 PGM5 KDR PODXL2 TPM3 ANKS1A TCN2 MECOM PCSK6 EGR1 PIBF1 THSD4 P3H2 RASGRF2 FOXC1 SEC62 SRSF5 ARHGDIB ITGA11 GNAI3 PRKAG2 SNX21 KPNA1 GALNT18 EBF1 STX8 RNF144B SERINC3 CUX1 CTNNB1 TMA7 PPIA MIDN PREX1 IFITM3 SLC25A3 VMP1 WNK1 SAT1 DPYSL2 DUSP23 DDIT4 TTC7B SERBP1 ANXA1 NUCKS1 FLRT2 RAB3C PKIG PITPNB CNN3 FAM193A SPECC1L CYTH1 LRCH1 KIAA1671 GNB4 IER2 CLEC1B MIF ANKRD11 BACE2 EEF1B2 CLIC1 RABGEF1 GALNT1 WDR26 SLC2A3 IFI27 S100A13 THADA ST3GAL6 EXOC4 SRSF7 HIP1R GSTP1 AFAP1L1 CEP112 CLEC16A KPNB1 ZNF148 FNDC3B C11orf96 ID2 C19orf53 CDK14 LYVE1 USP3 SKP1 JMJD1C ZRANB2 MAML2 DIXDC1 MYL12B KCNH6 ENOSF1 NSMCE2 PSME1 CSNK1A1 S100A6 TMEM123 FAU INMT BRD2 ACTN4 NAA15 CAMK2D ARL15 PIAS1 PELI1 PNRC1 NDUFB2 PRKAR1A FBLIM1 KIF13A RASGRP3 DOCK11 ITGB1 S1PR1 CD59 KAT6A PRKG1 KRTCAP2 ZNF609 TEAD4 RASIP1 SPAG9 CERS6 CNOT4 OIT3 HLA-DRB1 TSPAN7 CPNE8 SNX3 TSPAN5 CD9 MAPK1 FRMD4A PDIA3 MAST4 PTK2 HLA-E FOXK2 MICAL3 MED13 FIS1 EPB41L4A SLC25A13 ELN NNMT SAMD12 DOCK8 LY6E SYNE2 NDUFB1 KLHL5 GSTK1 ATP11C TUBB PSMB9 WWTR1 RBM8A MBNL2 NPLOC4 FOSL2 PTPN12 SRP14 WASF2 CCL21 BTBD9 TMTC1 HLA-C RFK HERC2 CDKN1A ARHGEF12 EIF3L BRK1 SLC25A32 NPM1 TPM4 COX5B TSHZ2 LYPD2 ATP11A RTN4 SNX2 CD14 EPS15 DIAPH2 MID1 CHD1 SULF2 SLCO2A1 ZFR PTGIS ITPR1 EIF3F OXR1 TMEM131 SF3B1 RAI14 ITGAV LMNA EIF3E WWP1 ITPKB SMAD2 FCGRT ITFG1 SOS1 PIEZO2 AKAP1 ITSN1 EIF4G2 MRFAP1 STK32B SLC22A23 RHOJ SGK1 STAG1 EIF1AX PARD3B FCN3 NFKBIZ MYO1E PECAM1 EIF4G3 SLC30A7 GRB10 ADCY4 FOXP1 RASGEF1B VCL PPP2R2A CD4 ACTG1 CD93 FNBP1 EIF4A1 ACTB

Column: 43587_2026_1247_MOESM4_ESM.xlsx-Markers_per_vascbed_all_tissues-Unnamed_105
Genes (1042): PFDN5 NCOA1 EXOC6B YES1 TGFBR2 STAU2 ZNF609 MKLN1 LMBR1 ADAMTS9 ATP13A3 ARHGEF7 CEP350 TBX1 ARHGAP29 COX8A RHOA CD74 CDC42BPA STRN3 COX7A2 LMNA WWTR1 SOCS3 CFH FHIT RHEB TAGLN2 EIF3E BIRC6 ARHGAP31 COL4A1 COX6B1 ITGA5 ANKS1A MGAT5 PELI1 TCF7L1 BST2 ZNF148 COL4A2 SEC11A TNRC6B UHRF2 SORBS1 GNG5 CCDC85B GAPDH KLF7 PREX2 DSTN NTN4 DYRK1A ENSA FXYD5 CCSER1 GLIS3 BRI3 EXT1 WDR83OS SMG6 DLG2 BTNL9 MIF HNRNPF ACTN1 VGLL4 ITPR1 TFF3 NDUFB4 NFKBIA TMCC3 NDUFB2 SON MTUS1 PRCP PRDX6 ARHGAP21 EVI2B ARL15 IFI27 STX8 GNG12 SENP7 ERC1 TFPI LPP CERS6 PCM1 SNX29 HERC4 ABLIM1 ATXN2 CNKSR3 JAM2 NCOA7 S100A11 USP13 ABCG1 MRFAP1 RASGRP3 KDR FLNB RAP1B C19orf53 ENOSF1 FILIP1L PAM TSC22D1 ARL4A RNF144B NR2F2 PRKG1 SFMBT2 PPP1R2 FCGRT CSNK1A1 RALGAPA1 SPAG9 VDAC2 HERC1 CCL21 ITFG1 WWP1 PARK7 IL33 RASIP1 SGK1 OST4 NSMCE2 MEF2C EFNB2 IL1R1 MYO10 MPP7 ARLN CEP85L PTPN14 LIMCH1 EIF3L SMAD2 TMA7 RB1 PDK4 XPR1 EIF1AX FOXO3 PRKX CLEC4M DLC1 SPARCL1 CD46 ELF1 NPTN MEF2A CYSTM1 PPP6R3 NOSTRIN HINT1 RARB DNAJC1 PTMA FOXJ3 PNRC1 CADPS2 ADGRL4 SLC44A1 TRIP12 AP2B1 CTNNAL1 CLASP1 FBXW11 ERH PTPN1 SLC25A5 GLG1 KLHL5 TUBB CHCHD3 XAF1 CMIP ZNF521 YBX1 PDE8A MAST4 CAMK2D KIAA1671 STARD13 EIF3G GPM6A BAZ2B CYTH1 PITPNC1 RAMP2 ENY2 C11orf96 TPM3 CTTNBP2NL STOX2 CHRM3 CNST AUTS2 ANKHD1 NBEAL1 PTPRG STOM PTPRE KALRN NT5C2 ITSN2 TSPO CST3 FRMD4B CFL1 CNOT6L LRBA LYN RELN SHC1 CHSY3 MYO1D MSN UBE2E1 ATP6V1G1 RAN TRA2B RABGAP1L BBS9 SRP14 PGM5 NXN MAP4 CYB5R3 SSH1 PLLP ETV6 FBN1 TBC1D22A CTSD PGK1 FCN3 DIAPH2 FBXL7 APLP2 FN1 NOP10 EBF1 RBM39 MAF SMCHD1 EMP1 STAB1 PFN1 NDUFB1 FAM107B NDUFC2 PKHD1L1 AFF1 ATF4 LIMA1 ACSM3 S100A6 JUND EHBP1 CTSL XRCC5 MCTP1 CREB5 MYL12A TIMP3 ANXA2 NEDD9 PTPRK YWHAE BTF3 CNN3 PPP3CA ADD3 TOMM7 PACS1 OXR1 DPYD APBB2 FLT4 SPRY1 KIF13B SLC9A9 LAPTM4A NFIA VTI1A SNED1 MYL12B AKT3 CCDC50 MYRIP LRRFIP1 CAV1 IGFBP7 SNCG HSPG2 KAT6A WNK1 IGF2BP2 EIF1 SENP6 PPIA LIMS1 SEC61B TACC1 PCCA ATP6V0E1 SRPX PIK3R3 HIPK2 PRKAR1A PRSS23 CDK13 TEAD1 FCGR2B MYC EPHA4 EPS15 LDLRAD4 GAS6 SLCO2A1 PHACTR2 RAPH1 NID1 LPAR6 FGFR1 RABAC1 CUX1 DDIT4 ZEB2 TMEM59 NIPBL S100A13 LEPROT JAG1 LAMA4 NFKB1 GPATCH8 PIK3C2B EPB41L2 ARHGEF3 RHOJ UBL5 MAN1A1 PTK2 SDCCAG8 BTG1 CNOT2 EGR1 ITGA1 SSR2 MAP2 DAPK1 SCAPER FZD4 HSP90B1 BACE2 SAT1 HNRNPK CLDN5 AP2A2 MGST3 NF1 THSD7A CPNE8 WDPCP PLPP1 RFX3 AFAP1L1 KLF4 TANC2 TSPAN9 GOLGA4 RBPMS RBM3 EIF3H NEDD8 CIRBP ST3GAL6 HDAC8 CD81 GSTP1 CALD1 CAV2 IL4R NOTCH4 PRKAG2 L3MBTL4 HPCAL1 PIP4K2A PTPRB DUSP1 CDKAL1 FIS1 SVIL AQP1 KRAS EEF1D NDUFB11 ZNF462 FLRT2 SSBP2 RNF115 MBNL2 PAN3 NNMT ATP1B3 MYO6 DNASE1L3 SMYD3 PIEZO2 CPE NPAS3 ZBTB16 SAMD4A PRDX1 RASGRF2 RNASE1 UBB LDHA FER UPP1 TRIO ANKRD17 FBXO11 ARF1 NR4A1 NRP2 ECE1 WASF2 ANKRD11 USP9X COX6C GALNT1 USP15 HSPA8 JUN ADM TTC17 TGM2 EMCN IGF1R BAZ1A CD36 MBD5 UACA RWDD1 PARP14 MYH9 RERE ZFAND3 MTDH TBC1D15 C12orf57 NFIB COX4I1 ENO1 HIVEP3 ITPR2 TMEM258 SERINC3 HIP1 SNRK SF3B1 FKBP1A REEP3 ACTG1 COX7C VPS13C MARK3 MAP4K4 SORBS2 VEGFC IFITM2 INSR GMDS KIAA1217 SLC38A1 PCSK5 CRHBP DPYSL3 WDR70 EIF4A1 CNBP GTF2I LY6E TRAPPC9 VMP1 WWOX MYADM EXOC6 FOXP1 HMGN3 SETX SDCBP PSME4 NUCB1 HIPK3 BMPER PPDPF RTN4 FAM107A SSR4 ELK3 FAU RIN2 CHCHD2 OSBP2 GLS RBX1 CEBPD PDE4D DOCK1 ID1 PIBF1 SIK2 STX12 TOX2 HSP90AB1 CDH5 NAV2 ARHGAP26 DOCK5 GNG11 TANK RABGAP1 NDUFA11 CBLB GLUL PHIP PUM1 AGPAT4 MECOM EIF4A2 DEK BMPR2 GNB1 LRCH1 PTPN12 AKAP13 PDPN ZDHHC14 SEC62 ADIRF SH3D19 CD59 ERG LDB2 SNX2 PRKCA TBC1D4 ADAMTS1 SPIDR GNAQ ARHGEF12 HNRNPA0 ASH1L UTRN PALMD MMRN1 PDZD2 ODF2L LRP1 GIMAP4 ANXA5 FLT1 OAZ1 NPM1 SH2D3C PKN2 PIK3C2A PTMS PARD3 CDC42BPB ZNF638 PPP2R2A ANGPT2 ATXN3 FMNL2 CALM2 PRKCE TSPAN5 UGCG EIF4G2 ARID5B ARID1B ASAP1 TAOK1 ANAPC16 HMBOX1 EXOC4 AKAP12 ZFP36 RBMS1 KCNN3 SUMO2 PARD3B RBFOX2 ACTN4 RFTN1 AP2M1 NCOR1 FRMD4A PRICKLE2 TBL1XR1 FCHSD2 PEAK1 MTSS1 TTC28 CD14 ZNF451 CALCOCO2 SWAP70 PSMA7 SMARCA2 UBE2H FUT8 RFX2 SETD5 FDPS AHNAK ANKRD28 RUNX1T1 TXNIP JAK1 EIF4G3 EPAS1 SIK3 PHLDB2 PACSIN2 UQCRH PECAM1 TMTC1 SHANK3 FAF1 FRYL TOP1 UBC RHOB RBM6 TRIOBP FYN GNA14 SAP18 NFATC1 MRC1 RALGAPA2 HOOK3 ELMO1 IFITM3 CTBP2 EVA1C CDK14 FOSB TSPAN14 PDLIM5 SP100 SLC4A7 RAB13 CD4 PHF14 DAD1 ATP8B1 RAI14 DOCK11 RORA TPI1 ABL2 ZFHX3 ANKRD44 EDF1 EIF3K UBE2W CALCRL ALDOA ANP32B EDNRB ST6GAL1 PDE2A PLEKHG1 RAB11A ACACB TUBB6 EMP3 PFDN2 GFOD1 CHIC2 ARL6IP4 TNFRSF1A GAS7 ZFPM2 GUK1 ITGA9 ABI3BP SPTBN1 NUCKS1 PRDX5 S100A10 DLG1 GPX3 MAML2 MZT2B LIMS2 CRIP2 RASAL2 GNAS COMMD10 SNRPD2 RAPGEF5 GJA1 NFAT5 SRSF4 SERBP1 SULF2 RAP1A PTTG1IP GOLGB1 ST3GAL1 LAMC1 DOCK9 SNTB2 ADAMTS5 NPL BTBD9 LYVE1 PODXL FBXW7 PICALM RUFY3 CARD8 TMEM50A SHROOM4 CHST15 GALNT18 MRPL33 ADAM10 TBC1D5 CLEC1B SH3BGRL3 REV3L ENTPD1 MAGI1 NDUFA1 N4BP2L2 VEZT SASH1 ATP1A1 NEBL PLXNA2 UVRAG TSHZ2 CLIC4 KMT2E CDC42SE2 ARPC1B CD93 TRA2A MIDN DDX21 HYAL2 SRGAP1 FNIP2 ATE1 NHSL1 CCL14 FNDC3B TXN IER2 PHC2 UBXN1 OIT3 YBX3 CD34 AAK1 ANKRD12 STAB2 PPP1R15A CTNND1 RFK TSPAN7 NR5A2 YWHAB ZBTB20 SH3BP5 DYNLL1 JUNB LMCD1 PAFAH1B1 TMCC1 QKI EIF2S2 GSTK1 ICAM2 HIBCH MYOF KMT2C TIMP2 SEMA6A HSPB1 COLEC12 WDFY3 EGFL7 UBE2E2 FGD4 TMEM219 ANKH PPP1R12A SBF2 CSGALNACT1 MICAL3 UQCRB SERP1 CXCL2 MSRB3 SEC14L1 RRBP1 HELZ PSME1 JMJD1C STK3 GSN FCN2 CCNH PLSCR4 SSH2 COX6A1 PREX1 MMRN2 MYO1E OSBPL9 SRGN CHSY1 SPARC NDUFS5 ABLIM3 TUBA1B HECTD1 CRIM1 MSI2 PLD1 CLEC4G KANK3 MID1 FLI1 RAPGEF2 SEC61G SPECC1L SUB1 DDX17 APOE MCL1 EID1 NUMB VWF SOD1 PLCB4 ROCK2 PKP4 PLCG2 ADAM15 MPDZ SNU13 C1QTNF1 VPS13B STK31 SYNE2 CTNNB1 IL7 OSMR SRPK2 ADD1 ID2 RAPGEF1 LRRFIP2 B4GALT5 COMMD6 PRKCH NAP1L1 KDM6A ATP11A GSK3B FILIP1 VIM IRAK3 DOCK8 DST FERMT2 SLC25A3 LAMTOR4 ACTB RREB1 PTBP2 EPB41L4A ARGLU1 FOXN3 ZNHIT1 MS4A6A ULK4 MORF4L1 SMAD1 SLCO3A1 CCNY ETS1 KANSL1 TM4SF1 DENND4A SLC2A3 PAK2 PDE7B NCOA3 FARS2 CSDE1 EIF4B HNRNPA1 PROX1 NUCLEOLIN UBA52 PAPOLA CHST11 ARL6IP1 LIFR MAP4K3 APOLD1 PABPC1 NDRG1 STON2 ADGRL2 CELF1 PLCE1 HIVEP2 TGFBR3 VAV3 PHACTR4 ADIPOR2 WAC TCF7L2 ELF2 HEG1 BRK1 TBC1D1 CLASP2 ZSWIM6 ADGRF5 CEP112 TNRC6A SH3RF3 ERICH1 TCF12 SERPING1 MED13L TIAM1 EIF3J PLXND1 SERF2 EIF3F SKP1 CD151 HECW2 STAG1 ZRANB2 CLU RASA1 SCAF11 NRP1 HLA-E GPHN MBNL1 CLEC14A ST13 EMP2 APP AQP11 IL6ST RSRP1 BHLHE40 SETBP1 NR2F1 FOS ZEB1 FKBP5 TANC1 RGL1 MYCBP2 HLA-DRB1 MAP3K1 TRMT112 PLXDC2 SNX6 ITGB1 DHX36 HLA-C CD9 KLF2 ADAMTS6 NCKAP1 SPTAN1 LGMN SLC22A23 SOS1 NACA MACF1 IMMP2L CCNI CLIC1 SNRPG PSMB1 RAC1 UBE2K GPATCH2 HSPE1 MGP AFF4 ID3 PTPRM PCSK6 DENND4C PKIG RAMP3 BRAF FUS FCHO2 ST6GALNAC3 SET GABARAPL2 DAAM1 EEF1B2 TMSB10 MYL6 TNFSF10 CYYR1 EEF2 COX5B PDS5A PPFIBP1 PCBP1 ZNF160 ATRNL1 S1PR1
